Paper: PMC13815218 (part 3 of 3)
Gene lists read by software from the paper's tables and supplementary files (Rummagene). Names were converted to human gene symbols, whatever the organism studied; row order is not kept.

Column: mmc27.xlsx-Suppl_Table_26-Unnamed_1; mmc32.xlsx-Suppl_Table_31-Unnamed_1
Genes (186): AASS ABCC9 ACACB ACER2 ACER3 ACVR1C ADIPOQ ADIPOR2 AFF4 AKAP6 AKAP9 ALPK3 AMOTL1 ANKHD1 APMAP ARIH1 ATP6V0A1 ATXN1 BAZ2B BCL2L13 BNC2 BOK BRAF C2CD2 C9orf72 CADM2 CAMTA1 CCDC200 CCNL1 CDC42EP4 CEBPB CECR2 CEPT1 CERT1 CHD1 CHKA CHPT1 CIDEA CLASP1 CMIP CUL1 DAPK2 DCAF5 DCUN1D4 DDIT4 DLG5 DPYD DUSP1 ECE1 ECHDC2 ENOSF1 ERRFI1 EYA1 FABP4 FAM89A FBXO11 FCHSD2 FERMT2 FHOD3 FKBP5 FOXP1 FOXP2 FRMD8 G0S2 GAB2 GADD45B GBE1 GPAT3 GPD1 GPHN GPR153 GPR180 GREB1L HECTD1 HIBADH HK2 HOOK3 ILRUN IMMP2L INSR IRAK2 IRAK3 ITPR2 JAK1 JUNB KALRN KCNIP2 KLF15 L2HGDH LARGE1 LDLRAD3 LGALS12 LIPE LONRF1 LPIN1 LRIG1 LRP1B LSS MAGI1 MAPK8 MARCHF6 MCCC1 MOCS1 MYO9A NAV2 NCOA1 NCOA2 NFX1 NR3C1 NRP1 NT5C2 NUMB OXR1 PC PCCA PCK1 PCM1 PDE3B PER1 PHLDB2 PHLPP1 PIK3CA PIM3 PKP2 PLAAT3 PLIN5 PPARA PPP6R3 PRKAG2 PRKAR2B PSMA1 PTPRK RCAN1 RCL1 RERE REV1 RIN2 RORA RORB RTN1 RTN3 RTN4 SAMD4B SAMD8 SCMH1 SCP2 SDK1 SHMT1 SIK2 SLC16A7 SLC19A3 SLC25A25 SLC25A33 SLC66A2 SLC7A10 SLTM SMIM3 SORT1 SPAG9 SPTB ST3GAL1 STK24 STXBP1 SULF1 TENM3 TMEM131L TMEM132C TNRC6C TOB1 TOB2 TOP1 TRIO TRPS1 TTC38 TTLL7 UBAP1 ULK1 VEGFA VKORC1L1 WDR86 WWTR1 ZFAND5 ZFP36 ZHX2 ZMYM2 ZNF638

Column: mmc29.xlsx-Suppl_Table_28-Unnamed_1
Genes (53): ACER3 ADIPOQ ADIPOR2 BNC2 BOK BRAF C2CD2 CAMTA1 CEPT1 CHKA CIDEA DAPK2 DUSP1 ENOSF1 FABP4 FERMT2 FKBP5 GAB2 GBE1 GPD1 HECTD1 IMMP2L INSR JAK1 LDLRAD3 LIPE MAGI1 MCCC1 MYO9A NCOA1 NCOA2 NRP1 OXR1 PCCA PLAAT3 PRKAG2 PSMA1 RIN2 RORA RTN3 RTN4 SCMH1 SLC7A10 SORT1 ST3GAL1 TENM3 TNRC6C TRIO TRPS1 VKORC1L1 WDR86 ZMYM2 ZNF638

Column: mmc30.xlsx-Suppl_Table_29-Unnamed_1
Genes (74): ACVR1C AKAP9 BCL2L13 C2CD2 CAMTA1 CEPT1 CHKA CHPT1 CIDEA CLASP1 CMIP CUL1 DAPK2 DCAF5 DCUN1D4 DPYD ECE1 ECHDC2 ENOSF1 FCHSD2 FERMT2 FHOD3 FKBP5 FOXP2 GAB2 GADD45B GPD1 GPR153 GREB1L HECTD1 HIBADH INSR IRAK3 JAK1 LARGE1 LIPE LONRF1 LRP1B LSS MARCHF6 MCCC1 NAV2 NCOA2 NFX1 NRP1 NUMB OXR1 PC PCM1 PIM3 PLAAT3 PPARA PPP6R3 PRKAG2 RERE RIN2 RORA SCMH1 SDK1 SORT1 SPAG9 ST3GAL1 STK24 STXBP1 TENM3 TMEM131L TMEM132C TNRC6C TRIO TRPS1 TTC38 VKORC1L1 WWTR1 ZMYM2

Column: mmc31.xlsx-Suppl_Table_30-Unnamed_1
Genes (22): ADIPOQ ADIPOR2 BNC2 DUSP1 FABP4 FKBP5 GPD1 HECTD1 IMMP2L LDLRAD3 LRP1B MYO9A PCCA PLAAT3 RTN4 SIK2 SLC16A7 SORT1 TENM3 VKORC1L1 WDR86 ZNF638

Column: mmc33.xlsx-Suppl_Table_32-Unnamed_1
Genes (54): ACER3 ADIPOQ ADIPOR2 BNC2 BOK BRAF C2CD2 CAMTA1 CEPT1 CHKA CIDEA DAPK2 DUSP1 ENOSF1 FABP4 FERMT2 FKBP5 GAB2 GBE1 GPD1 HECTD1 IMMP2L INSR JAK1 LDLRAD3 LIPE MAGI1 MCCC1 MYO9A NCOA1 NCOA2 NRP1 OXR1 PCCA PLAAT3 PRKAG2 PSMA1 RIN2 RORA RTN3 RTN4 SCMH1 SDK1 SLC7A10 SORT1 ST3GAL1 TENM3 TNRC6C TRIO TRPS1 VKORC1L1 WDR86 ZMYM2 ZNF638

Column: mmc34.xlsx-Suppl_Table_33-Unnamed_1
Genes (75): ACVR1C AKAP9 BCL2L13 C2CD2 CAMTA1 CEPT1 CHKA CHPT1 CIDEA CLASP1 CMIP CUL1 DAPK2 DCAF5 DCUN1D4 DPYD ECE1 ECHDC2 ENOSF1 FCHSD2 FERMT2 FHOD3 FKBP5 FOXP2 GAB2 GADD45B GPD1 GPR153 GREB1L HECTD1 HIBADH INSR IRAK3 JAK1 LARGE1 LIPE LONRF1 LRP1B LSS MARCHF6 MCCC1 NAV2 NCOA2 NFX1 NRP1 NUMB OXR1 PC PCM1 PIM3 PLAAT3 PPARA PPP6R3 PRKAG2 RERE RIN2 RORA RORB SCMH1 SDK1 SORT1 SPAG9 ST3GAL1 STK24 STXBP1 TENM3 TMEM131L TMEM132C TNRC6C TRIO TRPS1 TTC38 VKORC1L1 WWTR1 ZMYM2

Column: mmc35.xlsx-Suppl_Table_34-Unnamed_1
Genes (24): ADIPOQ ADIPOR2 BNC2 DUSP1 FABP4 FKBP5 GBE1 GPD1 HECTD1 IMMP2L LDLRAD3 LRP1B MAGI1 MYO9A PCCA PLAAT3 RTN4 SIK2 SLC16A7 SORT1 TENM3 VKORC1L1 WDR86 ZNF638

Column: mmc38.xlsx-Suppl_Table_37-Unnamed_1; mmc38.xlsx-Suppl_Table_37-Unnamed_2
Genes (28): ACACB ADIPOQ CAMTA1 CCDC50 CEBPA ETFA FABP4 FAM89A G0S2 GPD1 HK2 ITPR2 LIPE LSS MKNK2 PC PDE3B PHLDB2 PPP2R5A PRKAR2B RHOB RTN3 SLC16A7 SMIM3 SORT1 TNFAIP8 VKORC1L1 WWTR1

Column: mmc40.xlsx-Suppl_Table_39-Unnamed_1; mmc40.xlsx-Suppl_Table_39-Unnamed_2
Genes (27): ABHD5 ACACB ACSL1 ADIPOQ ALDH1L1 BNIP3L CCDC50 CEBPA DECR1 ETFA FASN GPD1 HEBP2 HK2 LIPE MKNK2 PC PDE3B PHLDB2 PPP2R1B PPP2R5A PRDX6 PRKAR2B RHOB RPLP2 RTN3 SLC16A7

Column: mmc42.xlsx-Suppl_Table_41-Unnamed_1; mmc42.xlsx-Suppl_Table_41-Unnamed_2
Genes (12): AZGP1 CEBPA EIF4EBP2 GBE1 GPD1 IRS2 KCNIP2 MCCC1 PLIN5 SLC19A3 TOB2 TTC38

Column: mmc43.xlsx-Suppl_Table_42-Unnamed_1; mmc43.xlsx-Suppl_Table_42-Unnamed_2
Genes (12): BCL2 CEBPA EIF4EBP2 GBE1 GPD1 IRS2 KCNIP2 LPL MCCC1 PLIN5 SLC19A3 TBX15
